Gene lists read by software from the paper's tables and supplementary files (Rummagene). Names were converted to human gene symbols, whatever the organism studied; row order is not kept.

Genes (980): AAAS, AASS, ABCB10, ABCG2, ABRA, ABTB2, ACAA1, ACAD8, ACSBG1, ACSBG2, ACSL3, ACSL6, ACSS2, ACTC1, ACTG2, ACTR3B, ACTR8, ADD2, ADGRA1, ADGRF4, ADGRL4, ADGRV1, ADHFE1, ADK, ADPRH, ADTRP, AGMAT, AGPAT1, AGT, AHRR, AK4, AK5, AKAP6, AKR7A2, ALB, ALDH18A1, ALPK1, AMDHD2, AMER2, AMIGO2, AMOTL2, AMPD3, ANAPC1, ANGPT4, ANGPTL5, ANKDD1B, ANKRD1, ANKRD6, ANKS1A, ANO9, ANPEP, ANXA8L1, AOC3, AOPEP, APOA1, ARAP3, ARF4, ARHGAP18, ARHGAP23, ARHGAP29, ARHGAP45, ARHGEF39, ARHGEF7, ARHGEF9, ARID3C, ARL8B, ARMC9, ARMH3, ARPC1B, ARPC5L, ASB11, ASB14, ASB2, ASIP, ATF3, ATP10A, ATP10B, ATP2A3, ATP8A2, ATP8B1, ATP8B2, ATR, AUTS2, B3GNT2, BAG2, BAHD1, BAP1, BCAR1, BCAR3, BCAT1, BCKDHA, BCL11B, BCO1, BIN1, BMAL1, BNC1, BNIP3, BPIFB3, BRD9, BSPRY, BTBD6, BTD, BZW2, C10orf71, C12orf43, C12orf75, C19orf12, C1QL2, C1R, C1orf116, C1orf198, C1orf21, C6orf89, C7, C9orf85, CA2, CA9, CABLES2, CABYR, CACNA1B, CALCOCO2, CAMSAP1, CAP2, CAPNS2, CARD19, CARNS1, CAV1, CAVIN1, CAVIN4, CBS, CCDC160, CCDC18, CCDC27, CCDC32, CCDC85A, CCDC9B, CCL1, CCN1, CCND3, CCNF, CD109, CD4, CD44, CD74, CD81, CDA, CDCP1, CDH5, CDKN1C, CEBPD, CELSR2, CENPH, CEP135, CERS3, CFAP97D1, CGREF1, CHGB, CHID1, CHODL, CHRNA6, CIB2, CISD2, CKAP2, CKS2, CLDN1, CLDN3, CLDN4, CLIC5, CLIP4, CLSTN3, CMBL, CMKLR2, CNDP1, CNP, CNR1, CNST, CNTNAP2, COL23A1, COL24A1, COL4A3, COL4A4, COL9A1, COMMD10, COMT, COQ8A, CPE, CPLANE1, CPM, CPOX, CPPED1, CRABP1, CRACR2A, CRYL1, CSF3R, CSMD2, CSTA, CTSG, CUEDC1, CYB5R2, CYP17A1, CYP1A1, CYP26B1, CYP39A1, CYP51A1, CYTIP, DACH2, DAGLB, DAP, DAPK2, DAPL1, DBNDD2, DCTN2, DCUN1D5, DDX27, DEFB4A, DGKK, DHDH, DHRS12, DHRS7C, DHRSX, DHTKD1, DIPK2A, DIPK2B, DISP3, DKK3, DLK2, DNAAF8, DNAH10, DNAJB1, DNAJC2, DNER, DNMBP, DOLK, DSG2, DUOXA2, DUSP14, DUSP26, DUSP5, DYSF, E2F6, EBNA1BP2, EDAR, EDARADD, EDIL3, EFHD1, EGR1, EIF2S2, EIF3H, EIF5B, ELF5, ELL, ELMO1, ELOVL7, EMCN, EMILIN3, EML1, EN1, ENDOG, ENTPD7, EPHA1, EPHA4, EPHX1, EPHX3, EPRS1, EPSTI1, ERBB2, ERG, ERI2, ERMP1, ERN1, ETF1, ETFA, ETV5, EXPH5, EXTL3, F3, FAABTP, FABP5, FABP7, FADS6, FARP2, FBP1, FBXO32, FECH, FEN1, FERMT1, FGD5, FGF13, FGFR1OP2, FGFR2, FGFR3, FGR, FHDC1, FHIP1A, FHL5, FKBP9, FLI1, FLT4, FMNL1, FMOD, FREM1, FRY, FUCA2, FZD3, G6PC1, GAB3, GABRA3, GABRB2, GADL1, GALNT3, GAS1, GBP7, GCGR, GCNT1, GDF15, GDNF, GDPD2, GDPD4, GFI1, GFI1B, GFM2, GFUS, GGT5, GJA3, GJA4, GJB2, GJB3, GJB5, GJB6, GLCCI1, GLIS1, GLT8D1, GLTP, GMIP, GNA13, GNAI2, GNAI3, GNL3, GOLT1B, GPC6, GPIHBP1, GPN2, GPR160, GPR17, GPR87, GPRIN3, GPSM1, GRB7, GREM1, GRHL1, GRHL2, GRHL3, GRIN1, GRTP1, GSAP, GSDMA, GSDME, GSTT1, GTF2H1, HACD3, HAND2, HAUS6, HBS1L, HDAC9, HDC, HECTD3, HEXB, HHEX, HIC1, HIP1, HLCS, HMBS, HOMER2, HOXC10, HOXD10, HOXD3, HOXD9, HPF1, HPS6, HRH1, HRH2, HS3ST1, HS3ST6, HSCB, HSDL1, HSP90AB1, HSPA8, HTR1B, HVCN1, HYAL1, IDH2, IDI2, IDNK, IFI35, IFNAR1, IFTAP, IGLL1, IL17D, IL17RC, IL2RA, IL36R, IL9R, ILDR2, IMPA2, INAVA, INF2, INIP, INTS13, INTS3, INTS6L, INTU, IPO11, IQSEC3, IRF6, IRX1, IRX2, IRX3, IRX4, ISM1, ISYNA1, ITGA4, ITGB4, ITGB8, ITGBL1, JAK1, JCAD, KANK3, KAT5, KCNA1, KCNA6, KCND3, KCNE4, KCNIP1, KCNMB4, KDR, KIFBP, KLHL17, KLHL20, KLHL31, KREMEN1, KRT13, KRT14, KRT18, KRT24, KRT5, KRT8, KRT80, LAD1, LAMB3, LAMB4, LAMC2, LAMTOR5, LANCL2, LCAT, LDB2, LDHA, LDHD, LECT2, LEF1, LEPR, LGALS3, LGR5, LHFPL3, LIMD1, LIMD2, LIMK2, LINGO1, LIPE, LMAN1L, LMBR1L, LMF1, LMO7, LMTK1, LMX1A, LNPK, LNX1, LPAR5, LPCAT3, LPXN, LRATD2, LRIG3, LRRC1, LRRC32, LRRC59, LSM3, LSS, LTO1, LURAP1L, LY86, LYG2, LYZ, MACC1, MAGI1, MALL, MAP2, MAP2K6, MAP3K1, MAP3K20, MAP7D2, MAPK11, MAPKAPK2, MASP1, MAT2A, MCF2L, MCL1, ME1, MEIS1, MFRP, MGAT4D, MICALL2, MIMS1, MKKS, MKX, MMP27, MMP3, MPL, MPPE1, MPZL2, MRE11, MRPL44, MRTO4, MSLN, MSRA, MST1, MTAP, MTBP, MTERF2, MTHFD2, MTHFR, MTMR4, MXD3, MYBPC3, MYCL, MYH11, MYL12B, MYL4, MYLK, MYLK4, MYO10, MYO1A, MYO1D, MYO3B, MYOCD, MYPN, MYZAP, NAA25, NAALAD2, NAALADL2, NALCN, NAPB, NAPEPLD, NDNF, NDRG1, NDRG4, NDUFAF6, NDUFS8, NEDD4L, NEK8, NETO2, NFYA, NID1, NIM1K, NKD1, NMRK2, NOAZFP, NOL4L, NOL6, NOP53, NOP56, NOP58, NOS1AP, NOTUM, NOVA1, NPNT, NPRL3, NPY, NR4A3, NRAP, NRTN, NSDHL, NSG2, NTMT2, NUDCD2, NUDT13, NUP210, OIT3, OPRL1, ORC5, ORMDL3, OSBPL3, OSGIN1, OSR1, OTOA, OTULIN, OXNAD1, PADI1, PAK5, PALM, PARD6G, PAWR, PAX5, PBX3, PCCA, PCDH1, PCDH10, PCDHA12, PCOLCE2, PCSK4, PCYT2, PDGFB, PDK4, PDLIM3, PDLIM5, PEX3, PFKL, PHGDH, PHLDA2, PHTF1, PHYH, PHYHIPL, PI4K2B, PIGT, PIK3R6, PKN3, PKP3, PLA2G4B, PLA2G4F, PLA2G7, PLB1, PLCH2, PLD5, PLEKHF1, PLEKHN1, PLIN3, PLIN5, PLN, PLS1, PLSCR1, PLVAP, PM20D1, PMM1, PNO1, PNPLA1, PNPLA2, PNPLA3, PODXL, POF1B, POLR1E, POLRMT, POPDC1, POPDC3, POSTN, PPARA, PPFIBP2, PPIC, PPIG, PPIP5K2, PPP1R14C, PPP1R1B, PPP1R2, PPP1R3A, PPP1R9A, PPP2R2C, PPTC7, PRAG1, PRCP, PRDM1, PRDX1, PRKX, PRLR, PRMT2IP, PRPF6, PRR5L, PRRX2, PRSS57, PSMA7, PSPH, PTGES, PTK7, PTPRD, PTPRE, PTPRF, PTPRG, PTPRM, RAB11FIP3, RAB11FIP4, RAB25, RAB2B, RAB39A, RAB3C, RAB42, RAC2, RAI14, RANBP3L, RAP1GAP2, RAPGEF3, RAPGEF5, RAPGEFL1, RARRES1, RASGRF2, RASSF6, RBBP5, RBBP8NL, RBFOX1, RBFOX2, RBM20, RBM47, RBMXL1, RCSD1, RD3L, RDH11, REM1, RERG, RETREG1, RFLNA, RFTN1, RGS10, RGS3, RGS9, RIOK3, RIPK2, RIPK4, RIPOR1, RIPPLY3, RNASET2, RND3, RNF122, RNF139, RNF144B, RNF166, RNF19B, RNF43, RNLS, ROBO1, ROBO2, ROBO4, RPS6KA2, RPS6KA6, RRP9, RSPRY1, RTN1, RUMY1, RWDD2B, RYR3, S100A12, S100A14, S100A16, S100A6, SACK1A, SACK1C, SACK1G, SACK1H, SAMD11, SAMD4A, SAPCD2, SARDH, SATB1, SAV1, SBK2, SCD, SCN1A, SCN2A, SCNN1B, SCRT2, SCUBE1, SEC61B, SEC61G, SELP, SEMA3A, SEMA4G, SERAC1, SERINC3, SERPIND1, SFN, SFT2D2, SGPP2, SH2B3, SH3BGR, SH3BP1, SH3RF2, SH3YL1, SHC1, SHE, SHISAL1, SIM1, SIRT5, SKP2, SLC12A8, SLC16A3, SLC16A4, SLC16A5, SLC17A9, SLC1A3, SLC25A17, SLC25A4, SLC29A1, SLC2A14, SLC35B4, SLC35D3, SLC35E3, SLC35F1, SLC37A4, SLC38A1, SLC38A4, SLC39A8, SLC41A2, SLC49A3, SLC4A11, SLC66A2, SLC6A12, SLC7A3, SLC8A1, SLITRK6, SMAGP, SMARCAD1, SMOC1, SMPD3, SNRPD2, SNTA1, SNX16, SNX33, SNX9, SOCS4, SORBS1, SOSTDC1, SOX13, SOX5, SOX7, SP1, SPATA7, SPEF2, SPINK2, SPINT4, SPOCK1, SPOUT1, SPTLC1, SRBD1, SREBF2, SRM, SRP14, SSR1, SSU72, ST6GAL1, ST8SIA2, STAB1, STARD5, STAU1, STAU2, STBD1, STK11, STMP1, STX18, SULT1E1, SUN2, SUSD3, SUZ12, SYT15, SYT6, SYTL1, SYTL4, TAC3, TARP, TARS1, TATDN3, TBC1D20, TBX1, TBX15, TBXA2R, TCERG1L, TDRP, TEAD3, TECRL, TERT, TESC, TESMIN, TEX2, TFAP2A, TFAP2B, TFCP2L1, TGFBR2, TGM2, THNSL2, THUMPD1, TIE1, TIFA, TINAGL1, TINCR, TIPE3, TKT, TLCD4, TMCC2, TMCO6, TMEM132D, TMEM135, TMEM139, TMEM14C, TMEM154, TMEM17, TMEM182, TMEM184B, TMEM204, TMEM240, TMEM40, TMEM41A, TMPRSS11D, TNFAIP3, TNIP2, TNS4, TOMM34, TOMM40L, TOPBP1, TP53I11, TP53I3, TP63, TP73, TPP2, TPST2, TRABD, TRAF6, TRDN, TRHDE, TRIM66, TRPV3, TSPAN12, TSTD1, TTC31, TTC39A, TTL, TUBB6, TUFT1, TWIST1, TXNL1, TXNRD1, UBAC1, UBN2, UBQLN1, UNC13C, UNK, UNKL, UPK3BL1, UROS, USHBP1, USP14, USP44, USP6NL, UTP18, UTRN, VAPA, VEGFA, VPS16, VPS45, VWF, WBP1L, WBP2, WDR36, WDR53, WDR86, WNK4, WNT10A, WNT4, WNT6, WWOX, XBP1, XKR6, XYLB, YWHAG, ZBTB40, ZBTB46, ZBTB7C, ZC3HAV1, ZDHHC23, ZFAND3, ZFP2, ZFPM2, ZNF185, ZNF367, ZNF423, ZNF606, ZSWIM5, ZYX
Column: mmc1.xlsx-3_DEGs-Supplementary_Table_3_DEGs_in_MFO_vs_MSO_adipose_tissue_FDR_P_0_1_n_1174

Paper: PMC12341610
